Paper: PMC13243536
Source: Rummagene, which extracts columns of genes from supplementary tables. Genes are given as human symbols even where the study used another organism, and not in the table's order.

Column: 41525_2026_560_MOESM9_ESM.xlsx-Case_7-gene_name
Genes (141): ACTL7B, ADAMTS12, ADRA1B, AGTR2, AK2, ANTXR2, AR, ARHGAP6, ASCL4, BAGE5, C13orf42, CACNA2D1, CADM2, CBX3, CCDC186, CCDC30, CCDC32, CD180, CDH10, CDY1, CETN3, CFAP418, CHAMP1, CHD1, CHL1, CHST6, CRTC1, CSF2RA, CTSL, CWH43, DAB2, DEUP1, DLL1, DPP10, EBF1, EDARADD, EPHA3, EPHA5, ERMARD, ETV1, EYA1, F9, FAM181B, FAT3, FOXA2, FRG1, FRG2, GALNT17, GALNT9, GBE1, GOLGA6L6, GRID1, GRID2, HDDC2, IGSF10, IL33R, IMMP2L, INCENP, IQCE, IRF4, KAT2B, KCNB2, KCNJ2, KLHL29, KMT2A, LIN28B, LINGO2, LRRC4C, LRRC52, LUZP4, MAGI3, MARS2, MCF2L, MCTP2, MINDY3, MLLT10, MSL3, MYO1G, NBEA, NEGR1, NEK1, NKAIN2, NOS1, NPIPB4, NPY, OLFM3, OR13J1, PCDH17, PCMTD1, PHYHIPL, POTEB2, PRKCZ, PROK2, PTAFR, PTGDR, PWWP2A, RAPGEF2, RIMS1, RIPK1, ROBO2, RPIA, RSL24D1, SCN5A, SDC4, SESN3, SET, SH2D4B, SHOX, SIMC1, SMIM21, SMOX, SMYD3, SPAG16, SPANXA1, SRGAP2B, STAG2, STON2, SYT1, TBL1XR1, TFB1M, TMEFF2, TMEM121, TMEM132C, TMEM179, TP53TG3, TPTE, TRHDE, TRIM21, TRIM73, TSPAN14, TSPY10, TYRP1, USP22, USP40, XPR1, ZNF124, ZNF208, ZNF267, ZNF385B, ZNF407, ZNF726

Column: 41525_2026_560_MOESM9_ESM.xlsx-Case_8-gene_name
Genes (165): A4GNT, ADAMTS2, ADAMTS6, ADGRG2, ADGRL2, ADRA1B, AKR1D1, ALG10, AP4E1, AR, ARHGAP25, ARHGAP6, ARL4D, ARRDC3, ART5, ASIC2, BASP1, BAZ2A, BCAT1, BMP2, BOD1L1, C13orf42, C2CD4C, CADM2, CAMP, CAPN5, CBFA2T3, CCDC90B, CCDC91, CD96, CDH10, CDH9, CDY1, CENPE, CEP63, CETN3, CHAMP1, CHST6, CHURC1-FNTB, CLNK, COL6A1, COMMD10, CORIN, CPEB2, CTDP1, CTSL, DAB2, DEFB115, DHRS12, DLGAP2, ELAPOR2, EPC1, EPHA3, ERCC6L2, EYS, FAM174A, FAM181B, FAM90A1, FANK1, FAT1, FCRL2, FMN1, FMR1, FOXA2, FOXR2, FRG2, FSIP1, GALR1, GASK1B, GGTLC3, GRID2, GRIN2B, GTF3C5, H1-10, HDDC2, HEY2, HLA-DQB1, HLA-DRB1, HLA-DRB5, HS6ST1, IGSF10, IMMP2L, INCENP, IRF4, ITM2B, KCNJ2, KHDRBS3, KLHL32, KRTAP5-2, LAPTM4B, LCORL, LRRC4C, LUZP2, MAGI3, MARCKS, MCTP2, MGAM, MLIP, MPHOSPH6, MRPL48, MSL3, NAB1, NMUR2, NRG3, NXPE2, OR13J1, OSBPL3, OTOP1, PAX5, PCMTD1, PDIA4, PI16, PKN2, PLD5, POTEG, POTEH, POU5F1B, PPP1R12A, PRKCQ, PSEN1, PTAFR, RIMBP3, ROBO1, S1PR1, SCML4, SCN5A, SETBP1, SGCD, SH2D4B, SHOX, SLC9A9, SMOX, SNX25, SP1, ST3GAL1, STOM, STON2, SUCNR1, TAFA5, TBX15, TDRD3, TMEFF2, TMEM121, TMLHE, TPO, TPTE, TRHDE, TSPAN14, TSPY10, UBE2E3, XAGE3, XPR1, ZDHHC14, ZFAND2A, ZFAT, ZFPM2, ZNF117, ZNF37A, ZNF385B, ZNF536, ZNF665, ZNF726, ZNF737, ZNF804B, ZXDA

Column: 41525_2026_560_MOESM9_ESM.xlsx-Case_9-gene_name
Genes (130): ABCC2, AHRR, AKR1D1, ALPK2, ANTXR2, AP2S1, ARHGAP6, ARRDC3, ASIC2, BAGE5, BPHL, BRINP1, C2, CA10, CACNA1C, CADM2, CAPN2, CARNMT1, CASP8, CBLB, CCDC141, CDH12, CETN3, CFAP299, CHST6, CLNK, CNTN5, COL19A1, CWH43, DAB2, DCC, DEUP1, DGCR6, DIAPH2, DMAC1, ELAPOR2, EML5, ENTHD1, EPHA3, EYA1, FAM241A, FDX1, FLRT2, GALR1, GBE1, GJE1, GNPDA1, GOLGA8A, GOLIM4, GPHN, GRID2, GRK1, H3-7, HFM1, HLA-DRB1, HLA-DRB5, IGFBP7, IGSF10, INCENP, IQCJ-SCHIP1, IRF4, ITGB5, KLF12, KLHL13, KLHL32, KSR2, KYAT1, LCORL, MCTP2, MEMO1, MGAM, MPHOSPH8, MSL3, MYSM1, NEDD4L, NEK1, NMUR2, NOS1, NSG2, NTM, NXPH1, OLFM3, OR5K3, OSBPL3, PDE8B, PGBD5, PKN2, PLCL1, PLEKHG1, PRDM15, PROS1, PSMD14, PTAFR, PTGDR, QTGAL, RERGL, RGS3, RIMS1, RIPK1, ROBO1, SAMD5, SBF2, SESN3, SH2D4B, SH3GLB1, SLITRK6, SORBS2, SPANXA1, SRGAP2C, STARD8, STON2, SUCLG1, SUCNR1, SYNJ2BP-COX16, TDRD3, TEX13C, TMEFF2, TMEM121, TPTE, TRHDE, TSPY10, VPS53, XIRP2, XPNPEP1, XPR1, ZNF37A, ZNF595, ZNF726, ZNF804B, ZSCAN31

Column: 41525_2026_560_MOESM9_ESM.xlsx-Case_12-gene_name
Genes (115): ACO1, AHRR, AKR1D1, ANKRD30A, ARRDC3, ASIC2, B3GAT1, C1QL1, CA8, CADM1, CADM2, CBX3, CCDC32, CCL3L3, CCL4, CCSER1, CD96, CDH8, CDY1, CETN3, CHLSN, CHST6, CHURC1-FNTB, CRYZ, CWH43, DAB2, DCDC2C, DDR2, DEFB115, DEUP1, DGCR6, DIO3, DMAC1, EPHA3, EVA1C, EYA1, FAM135B, FBRSL1, FBXO33, FLRT2, FOXR2, FRG2C, GJE1, HLA-G, HOMER2, IL33R, INCENP, INSIG2, IRF4, ISCU, KALRN, KCNJ2, KIF4B, LARP4B, LOC102723475, LRRC4C, MAGI3, MCTP2, MED12L, MGAM, MIPOL1, MMP15, MPPED1, MRPL48, MYCL, MYOM2, NCAM2, NEGR1, NMUR2, NOS1, NOVA1, NR4A2, OR8G5, OSBPL3, PCBP3, PCMTD1, PDGFA, PKN2, PLD5, POTEG, POTEH, POU5F1B, QTGAL, REEP3, RHEX, RIMS1, RIPK1, ROBO1, ROR2, RPH3AL, RRP7A, RSL24D1, SAMD5, SERHL2, SH2D4B, SH3GLB1, SI, SLC36A4, SLC4A3, SLITRK4, SMPDL3A, SMYD3, SNX30, SPANXA1, SRGAP2C, STON2, SUCLG1, TDRD3, TMEFF2, TMLHE, TPTE, TRHDE, XAGE3, XPR1, ZNF664
